Paper: PMC4114547
Gene lists read by software from the paper's tables and supplementary files (Rummagene). Names were converted to human gene symbols, whatever the organism studied; row order is not kept.

Column: gbb-13-418-sd1.xlsx-Paternal_P_10-4-gene
Caption: Annotated summary for top associations
Genes (22): ADAMTS16 ADCY4 ARHGAP22 ASIC2 CIDEB CNTNAP2 CRHBP DIPK2A DYSF GPM6A KPTN MRPS28 NOP9 PACSIN1 PEBP4 POP1 SHC4 TFAP2B TMCO4 TMEM132D VASH2 WDR17

Column: gbb-13-418-sd1.xlsx-Paternal_P_10-4-left_gene
Caption: Annotated summary for top associations
Genes (35): ACTBL2 ADRA1D C19orf12 C5orf22 CELF3 CEP152 CHCHD6 CIDEA CPM DHRS1 DIPK2A DPY19L3 EGR3 FLVCR1 GPM6A HEY1 HTR6 LTB4R MAPK8 METTL5 NOP9 PCDH18 RIDA RPS10 S100Z SLC8A2 STK38 SUGCT TCF12 TFAP2D XCL2 ZBTB9 ZNF385D ZNF541 ZNF638

Column: gbb-13-418-sd1.xlsx-Paternal_P_10-4-right_gene
Caption: Annotated summary for top associations
Genes (38): ABCC4 ADCY4 AGGF1 ANGEL2 BAK1 BICRA CCNE1 CIDEB CPSF6 CYP26B1 DRD1 EID1 FOXE1 IGSF11 INHBA LMX1A LTB4R2 MRPL9 MYO1G NAPA NIPAL2 PDCD5 PDZD2 PLK2 PLXNA1 RHOBTB2 RNF186 SPATA4 SPDEF SRSF3 TENT5A TPD52 TUBB6 UBR3 WDFY4 WDR17 XCL1 XCL2

Column: gbb-13-418-sd1.xlsx-Maternal_P_10-4-gene
Caption: Annotated summary for top associations
Genes (13): ABTB3 ARHGEF7 CCND2 DSCAM EEF1A2 GALNT10 GALNT17 GIMAP8 OR51E2 PIWIL1 THBS2 THRB VGLL4

Column: gbb-13-418-sd1.xlsx-Maternal_P_10-4-left_gene
Caption: Annotated summary for top associations
Genes (26): AKTIP BANF2 COL4A4 CRY1 CSNK1A1L DIO3 DMAC1 ETV3 FZD10 GIMAP8 GSX2 IRF8 KCNJ3 KCNQ2 MFAP3 MIMS2 NR1D2 OR51C1 OR51E2 OR52B6 PCP4 PDGFD PHC2 RCN1 TCAF2 TDRD9

Column: gbb-13-418-sd1.xlsx-Maternal_P_10-4-right_gene
Caption: Annotated summary for top associations
Genes (25): BACE2 BCL11A BCL11B CSTF1 CTAGE6 DAOA FCRL5 KIF26A MFF MGARP PDZRN3 POSTN PPDPF PWP1 RALYL RIMBP2 RPGRIP1L SAP30L SIM2 SNX5 TAMM41 TEX29 TIGAR TRIM34 ZNF608

Column: gbb-13-418-sd1.xlsx-Child_Trend_P_10-4-gene
Caption: Annotated summary for top associations
Genes (15): BMP2 CARMIL1 CNTN5 DDX39A ETV7 FREM1 MDGA1 PGCKA1 RBFOX3 TBXAS1 THAP10 THRB THSD4 TMTC2 TUSC3
